Paper: PMC8314496
Source: Rummagene, which extracts columns of genes from supplementary tables. Genes are given as human symbols even where the study used another organism, and not in the table's order.

Column: 12864_2021_7833_MOESM4_ESM.xlsx-Table_S2-Unnamed_1
Caption: and Asip were related to melanogenesis (Figs. 6, 7, 8 and 9, Supplementary Table **S2**)  Additional file 4: Supplementary Table S2-S5. The results of the selection signature analysis
Genes (240): LMOD3, DNAJC9, IPCEF1, MED30, BTBD8, SPEF2, XKR4, TRIM37, PLEKHG7, CLVS1, MRTO4, OGT, GOSR1, ARL6IP5, MED13, ZFPM2, SRD5A2, GOLGA7B, FUOM, IL17A, GABRP, KBTBD12, BHLHA9, RMI2, ARHGAP15, RPAP2, CCDC81, ME3, GRAMD2B, FAM149B1, RRP12, NKIRAS1, USB1, RSPH4A, NDUFA9, MCU, HOGA1, CHN1, YPEL2, BIRC6, SNRPB2, MTG1, OSBPL7, GDPD1, ADCY10, KDM4C, DLG2, GALNT14, AVPI1, QDPR, SLC35D2, DNAJC21, CLEC16A, PAXBP1, RUFY2, DAAM1, DERL2, PREX2, TRARG1, EMC1, CCDC90B, SERTAD2, LAP3, ADAMTS12, TMF1, LGALS9, PTCHD4, NIPA2, STMN2, MRPL42, AHCY, NSFL1C, IL15, RPL3, CRTAC1, ABHD17B, EOGT, PRSS23, ECHS1, TAB1, SIRPB2, LRRC8D, MAN1A1, CLRN2, RCVRN, PRR11, ITCH, BLMH, OIT3, IL17F, SPRN, CD2AP, LAD1, CCDC83, PRDM10, TPK1, MORN4, LRRC52, CPD, MMS19, GGT7, FBP1, TUBE1, NAALADL2, RAB38, GLP2R, RAD51C, NCOA6, RNF34, COL11A1, TGFBR3, EVA1C, NFIL3, EED, PPM1E, ZNF644, EHD3, EVI5, CCDC102B, MRPS16, RALY, TENM3, PDGFB, SPMIP8, CIITA, FRMD4A, TIMM22, TMED4, PLCB4, ITGA11, MGST3, PKP1, DDX56, TMEM161B, SUPT4H1, FSD1L, CC2D1B, ZFYVE9, GCLC, FBXW11, UBA3, PICALM, ACSS2, KIF13B, ARL5A, REM1, SKA2, UBE2E1, SPCS2, PLA2G12B, NRF1, UBR4, LRRTM3, ETV3L, PBLD, HSD17B3, HMGN3, ASXL2, ABCA1, NSRP1, XDH, SCRN2, SOWAHC, GLDC, RNF43, TPRG1, TMIGD1, KIF2B, CTTNBP2, GALNT8, EPHX4, HMBOX1, OXGR1, SYK, CFAP70, TMEM38B, WDR70, PTRH2, MPZL1, PSD4, UBTD1, FAM229B, EIF2S2, AASS, TUBGCP5, OGDH, ASIP, CCN6, ANAPC5, SFRP5, KLHL31, EFR3A, HSPG2, FILIP1, LPP, DYRK4, TEX14, ZUP1, OC90, HNRNPH3, TNNI1, ARHGAP19, MED28, ENTPD3, DHRS7C, MTMR4, PTPRZ1, AGXT2, ATP6V1C1, ARHGEF11, FAM184B, AKAP3, ACBD6, IL7R, NOS2, BRDT, URB1, SEPTIN10, ABI2, PCF11, SMG8, REV3L, HSF5, MIS12, CALY, DACT1, NUDT4, TSPOAP1, ATF2, MCM3, ZFYVE27, SYTL2, NPC1L1, GASK1B, CYFIP1, OTOR, PI4K2A, ELOVL5, ECD, SEPTIN4

Column: 12864_2021_7833_MOESM4_ESM.xlsx-Table_S3-Unnamed_1
Caption: and Asip were related to melanogenesis (Figs. 6, 7, 8 and 9, Supplementary Table **S2**)  Additional file 4: Supplementary Table S2-S5. The results of the selection signature analysis
Genes (228): SLC5A11, CFAP52, TLN2, MATN1, DCUN1D4, SAP130, SYT9, EXOSC1, DLX5, DIP2A, HSF2, ZFAND1, DDX56, DPP10, MCM3AP, CTNNA1, FABP3, ARHGAP15, LAPTM5, LRIG1, TMED4, SERPIND1, ASIP, DHRS7C, RALY, EPHA3, PIK3R6, TRMT6, ASTN1, SNX16, IMMT, SNTN, AHCY, TEX12, MTCL1, FABP4, LTBP1, UBTD1, ATG3, NOP58, NUP107, AASS, CA3, FBXW11, SYNPR, PLCB4, TET2, SLC10A5, CXCR4, CETN3, POLR3C, MYO5A, TFEC, DRC7, PTPRC, CX3CR1, FEZF1, TBC1D8, ARFGEF1, ABTB1, MET, KCNT2, ABI2, ZBTB18, ATP5F1C, KATNB1, GRIA3, H2AZ2, PI4KA, KIF21A, GCA, GGT7, PIK3R5, S100B, RRP12, THOC7, TMEM163, CCDC80, PEX11B, FABP7, LPGAT1, ACMSD, GALNT12, LMOD3, LCMT1, FOXP1, TARBP1, FABP9, EMILIN1, KDELR3, CRTAC1, CRB1, NCOA6, FGF18, DYNLRB1, ARL6IP5, YBEY, CLVS2, MORN4, MCM6, GALNT14, XKR4, GABRP, LSS, KHK, RAP1B, REEP1, SPRED2, PCSK5, PTPRZ1, ADGRG3, SFRP5, AGBL5, RPS24, PSD4, IFIH1, SDCCAG8, CSRNP1, RYR2, PKIB, PMP2, ICOS, ACSS2, HOGA1, AKT3, SMPDL3A, SRD5A2, TMEM214, EBF2, CDKAL1, TAFA4, ADGRG5, F13B, OXGR1, EIF2S2, VCPIP1, SERINC1, HSPG2, PURB, KIN, CIT, LYSMD3, TPRA1, ITGA10, XIRP1, NUP210, CCKAR, CUL5, PRMT2, NPC1L1, CSNK1E, OGDH, CA13, DYRK2, PREX2, RCVRN, CADPS2, TTC27, LCT, IMPA1, SMOX, AVPI1, PIGU, MRPL35, CWH43, RASGRP3, TMF1, PI4K2A, KCNJ4, BMPR2, BIRC6, CEP170, CCDC42, GOLGA7B, SASH1, VTI1A, CHGB, MAN1A1, NUDCD3, TBC1D19, UBXN4, BCO2, PHACTR2, NPM1, MYBL1, ITCH, CDH17, GEM, COL6A2, MCM8, SLC4A10, ANKRD35, DARS1, CELF4, ARHGAP17, DPYSL5, UBA3, ANKS6, SNAP29, GLP2R, ACAT1, PTS, EOGT, CAV1, CCR8, SLC35A5, PIAS3, CGREF1, OTUD6B, ATXN7, XDH, MMS19, HDAC11, ZFYVE27, SUCLG2, TAF3, TMEM165, SIX1, RNF115, CHMP4C, SLC25A38, PPIL6, LTV1, PCNT, MAPRE3, ARHGAP19, TTC21A, ITGA11

Column: 12864_2021_7833_MOESM4_ESM.xlsx-Table_S4-Unnamed_1
Caption: and Asip were related to melanogenesis (Figs. 6, 7, 8 and 9, Supplementary Table **S2**)  Additional file 4: Supplementary Table S2-S5. The results of the selection signature analysis
Genes (291): CHRM2, NCF4, CMBL, LMOD3, DIRAS2, YPEL5, PREX2, NFATC4, BARHL2, KIF3C, PVALB, TECTB, CCPG1, KRT18, TNNI1, ABCA5, OTOF, LAYN, INSIG2, TMF1, ACSM5, SPATA16, LMAN2, PCOLCE2, PICALM, EXOC4, NXN, TTC13, EMC1, CEP57, CNNM3, IL17A, LBH, HMBOX1, MXD3, DIS3L, SPTBN2, IFT70A, FGF6, NTAQ1, GNAI1, DYRK4, EVI5, TIMM22, RIF1, AHCY, CPD, NSRP1, PAK6, GPAM, P2RY12, MED28, ADGRF4, ABCA1, TUBE1, GSS, RYR2, PAPSS2, ITPK1, QDPR, PKP1, CYFIP1, TTBK2, PLA2G12B, HOXD4, RORC, KHNYN, SDR39U1, MAP2K1, BUB1B, CYTIP, GGT7, CBLN3, MCU, IL17F, DRD1, POLD2, ENTPD3, ACSM1, NSF, CLVS1, SLC43A2, PLA2G5, PTEN, BHLHA9, DDX20, ACVR1C, TRAM2, POC1B, GRAMD2B, PLS1, EML4, GOSR1, NUP42, CCN6, LAP3, TIPIN, NCOA6, SBF2, DPP10, BEND7, PSMA3, THEM5, FAF2, PAQR8, MPP4, JDP2, EIF2S2, RAD51AP1, CCP110, AKAP3, BLMH, CCDC102B, RSPH4A, RPL22, USB1, ELOVL5, PIGB, FAM229B, AGPS, ERBB4, EEF2K, ME3, HOXD12, CCDC181, SNAP91, ITGA11, PCF11, ARL10, KIAA0586, SPCS2, NRF1, SYNRG, P4HA1, THOC3, ALS2, P2RY13, EDN1, TMEM38B, ACADL, ZNF644, PARN, NDUFA9, TOMM20L, ZNF18, CCT5, CIB4, CLTB, CLRN2, VTI1A, ERMN, KCND3, HIVEP1, FAM178B, MITF, CADPS2, WDR43, SLC38A2, CDHR2, GALNT8, DEPDC1, GPR87, RAB38, RNF150, RNF133, UBA3, TMEM161B, FSD1L, ALDH1A1, GDE1, LMBRD1, HOXD1, EFHC1, MCM3, EPHB1, PDILT, RIT2, RAB24, VWA3A, ATAD2B, TANC1, CWC15, BTG4, AMOTL1, ANKRD23, TMIGD1, HOXD3, MAP2K6, ASIP, BOD1, UMOD, PTCHD4, TRARG1, SNAP23, MTMR4, TMEM237, SEMA4C, GLRA2, FLRT2, TRPC1, PTPN4, SNCB, CCDC93, KLHL31, DDX52, FAM184B, CELF1, FKBP1B, UBE2D4, FLVCR2, GCLC, PRELID1, PGAM2, SERTAD2, ATPSCKMT, STARD9, ATR, LRRC19, ARV1, TSPAN11, GAP43, ZWILCH, UBR4, CKAP4, KIF13B, LINGO4, PRMT8, TMEM41B, NSD1, ITCH, SPMIP8, TUBGCP5, GALNT5, RALY, IFT74, BIRC6, UBR1, PITPNA, KNOP1, EIF4B, ACSS2, KCNA6, HSF5, SVEP1, HYCC1, ACVR1, F5, RPE65, TENM3, DACT1, POLM, RNF43, NOP16, RBM4, FAM111A, PPP1R2, LRRC8D, USP34, ACAP2, RAPSN, CATSPERT, XPO1, NYNRIN, IPCEF1, CLSTN2, DUSP6, ZUP1, ATAD1, CTSC, CNNM4, EED, USH2A, SLC19A2, LRRC57, OIT3, FRMD4A, TIMM9, BFAR, HAUS2, RBM27, ARID4A, SYTL2, ARL6IP5, KDM2A, HOXD11, SYK, METTL9, WNT3, ASXL2, BATF, LAD1

Column: 12864_2021_7833_MOESM4_ESM.xlsx-Table_S5-Unnamed_1
Caption: and Asip were related to melanogenesis (Figs. 6, 7, 8 and 9, Supplementary Table **S2**)  Additional file 4: Supplementary Table S2-S5. The results of the selection signature analysis
Genes (228): FABP4, LTBP1, HCN1, CA2, HOXD1, ATXN7, WDR43, EIF2S2, FASTKD1, SUCLG2, MINDY4, SASH1, HMOX1, PKIB, EPHB1, S100B, CDHR3, COLQ, FMO2, TMEM163, PPP1R2, FGF18, ADSS2, SYPL1, CHMP4C, SH3BP5, PSMD6, BIRC6, TAB3, HOXD4, RNF133, FMO4, TPR, CXCR4, ENOX1, ALK, SOAT2, PIGU, KITLG, DYRK2, ZNF704, TMEM50A, DIP2A, YPEL5, FRMD4A, PKP2, LBH, RYR2, YBEY, PTPN4, IFT74, HSF2, CDKL4, TGFB3, B3GALNT2, LMOD3, RBM27, EAF1, VTI1A, COMMD8, FABP9, FAM111A, CAAP1, ASTE1, CLVS1, NPM1, ATP10D, AKT3, SLC10A5, ITGA11, PTPN14, MCM6, PARK7, PRKAG3, SDCCAG8, HOXD12, ZBTB18, ZFAND1, LRRC19, PREX2, EDIL3, CDKAL1, STEAP1, METTL5, WNT10A, SIAH3, NUP42, CCDC110, RALY, MCM5, ARHGAP20, GRIA3, NAV3, BOC, CHGB, PRMT2, PCOLCE2, ASIP, KLHL7, FABP7, RBM34, BTD, GFM1, ARID4B, GSS, DARS1, AHCY, PLAA, PMP2, LGALS8, ACAP2, TPK1, FOXP1, HEATR1, ATP2C1, SSB, CDC27, LCT, CEP162, PAG1, SMYD2, TENM1, PCNT, PAPOLG, METTL6, ATP6V0D2, MITF, DHRS9, PDC, DOCK7, ANO3, NOSTRIN, PHC3, PDLIM3, MCM8, CA3, GABRB1, USP34, HYCC1, SRPRB, THOC2, SVEP1, CADPS2, MACO1, XPO1, ANKRD28, SYNPR, IFT43, NCOA6, ARL6IP5, ACTN2, GPR137B, LRP2, SNTN, NAMPT, CENPF, THOC7, RAB5A, TMF1, TTLL5, SHOX2, LXN, PIK3R4, ITCH, SPON1, CORIN, KY, EOGT, GRXCR2, STT3B, IFT70A, AGPS, NUDCD3, CAPRIN2, WDFY1, ACMSD, SNX16, SLCO2A1, POC1B, WNT6, TBCE, MEGF11, KANSL1, RAB6B, TAFA4, TOMM20, SOS1, BEND7, HOXD3, PSKH2, FERMT1, ZFHX4, EDARADD, KRT18, EPC2, UBA3, TNFRSF9, HS3ST3A1, EFHB, DPP10, AAGAB, ACSS2, TRMT6, CEP63, CEP170, USP1, PRELID2, MLF1, ANGPTL3, SERPINE2, LARP4, HOXD11, ABCB11, GGT7, GGPS1, SMPDL3A, AMOTL2, KLHL29, MRPL44, SINHCAF, MCM3AP, RAB38, UBXN4, CTSC, TF, EIF4B, SERINC1, RASGRP3
